Gene lists read by software from the paper's tables and supplementary files (Rummagene). Names were converted to human gene symbols, whatever the organism studied; row order is not kept.

Genes (6): MT-ND2, MT-ND4, MT-ND3, MT-ND5, MT-ND4L, MT-ND1
Column: 41467_2023_39050_MOESM1_ESM.pdf-25-H_NAD_P_H; 41467_2023_39050_MOESM1_ESM.pdf-25-Unnamed_1; 41467_2023_39050_MOESM1_ESM.pdf-31-Unnamed_1
Caption: the GSE151658 database32 identified the main renal cell types (Fig. 1a and Supplementary Fig. **1a–d**)  Supplementary information

Genes (7): NDUFA1, NDUFA11, NDUFA2, NDUFA13, NDUFA3, COXFA4, NDUFA10
Column: 41467_2023_39050_MOESM1_ESM.pdf-26-MTND6
Caption: the GSE151658 database32 identified the main renal cell types (Fig. 1a and Supplementary Fig. **1a–d**)  Supplementary information

Genes (6): NDUFA6, NDUFA9, NDUFAB1, NDUFA8, NDUFB10, NDUFA7
Column: 41467_2023_39050_MOESM1_ESM.pdf-27-NDUFA5
Caption: the GSE151658 database32 identified the main renal cell types (Fig. 1a and Supplementary Fig. **1a–d**)  Supplementary information

Genes (5): NDUFB3, NDUFB6, NDUFB4, NDUFB7, NDUFB5
Column: 41467_2023_39050_MOESM1_ESM.pdf-28-NDUFB2
Caption: the GSE151658 database32 identified the main renal cell types (Fig. 1a and Supplementary Fig. **1a–d**)  Supplementary information

Genes (6): NDUFB9, NDUFS1, NDUFC1, NDUFS3, NDUFC2, NDUFS2
Column: 41467_2023_39050_MOESM1_ESM.pdf-29-NDUFB8
Caption: the GSE151658 database32 identified the main renal cell types (Fig. 1a and Supplementary Fig. **1a–d**)  Supplementary information

Genes (7): NDUFV3, NDUFV1, NDUFS8, NDUFS5, NDUFS7, NDUFS6, NDUFV2
Column: 41467_2023_39050_MOESM1_ESM.pdf-30-NDUFS4
Caption: the GSE151658 database32 identified the main renal cell types (Fig. 1a and Supplementary Fig. **1a–d**)  Supplementary information

Paper: PMC10239443
